Source: Rummagene, which extracts columns of genes from supplementary tables. Genes are given as human symbols even where the study used another organism, and not in the table's order.

Genes (1604): OR6N2, CSN1S1, RPRML, SLC28A2, TRIM71, RNF148, MMP7, NECTIN3, MRO, CTXN3, TMEM74, TMEM156, SAMSN1, MAPRE1, WDR93, CHST9, PSPC1, SOX5, RSPO2, TRIM14, KISS1, TAPT1, RIMS2, NLRP8, SLC9A1, EPHA6, SLC2A1, PRB4, MCF2L2, AKR1C8, KRTAP27-1, DCDC2, PREPL, SAMD12, STAM, ANO2, DCST1, USP26, KCNH2, CEACAM3, PDILT, NDUFA7, SVIL, CER1, LIPN, MUC15, HTR5A, OR2C3, DEFB135, CYP4F2, STRA8, MED24, APLF, SYT4, RSPH9, PRSS33, MCHR2, CD74, KRTAP1-3, TNNI1, TRIM50, RIT2, ELOA2, SERPINA1, GSX1, A1CF, PWWP3B, ST6GAL2, SCTR, ADH7, PDZD4, GPR101, ANKRD62, OPRK1, RNF216, HSP90B1, FLG2, TESMIN, PIGF, ENTHD1, TP53AIP1, KIF2A, GIMAP8, PTPN20, WNT10A, TREML4, SEMA4D, GLRA2, KNCN, VWA5B2, PHYHIPL, SPAG6, TLCD1, OPN5, SCGB2A1, PSMA8, HAAO, KCNH5, ADGRF1, TOMM20, NBPF6, ACVR1C, PTCHD3, RSPH14, COL11A2, ABCD1, CHST8, SOX7, TEX2, EDEM3, EPPIN, PARN, NRSN1, FGB, LEFTY2, PCDHAC1, TSPYL6, MAS1, GGTA1, ATF6B, SLURP1, CCDC90B, KCNH8, UBE2E2, PRR23B, CAMP, JAKMIP2, PLXNA1, CCDC73, SLC18A1, LGALS16, ANKS1A, OR4X2, GYPB, EPHX3, SLCO1B3, CALCR, IPPK, LRAT, TMPRSS11A, OR6K3, SLC6A15, UPRT, KRTAP4-8, TDRD5, SSX3, HCAR3, ALDH1B1, RPL17, ENPP4, HRNR, MCTP1, KDM1B, EPX, TM7SF2, TMEM119, CCDC196, NAT8, POU2AF1, BRPF3, SHCBP1L, SHROOM3, RINL, FGF1, ELOVL7, DCAF5, RP1L1, SCNN1G, CORO7, APOA5, KRTAP10-6, NFKBIE, SNX10, DSC1, IL20, OR5D13, OVOL1, GUCY1A1, DNAL1, TMC1, SCN7A, PNPLA2, SLC12A4, RBP2, DNAAF1, ACRV1, WDR72, PHLDB1, BTNL3, UGT3A1, CYP26A1, IDO2, TBC1D23, MOGS, KCNA2, MIER2, CD22, ATXN1, HES1, DPPA4, XKR7, GALNTL5, RLIM, OR5B2, ECM1, CLDN14, CD1A, PXYLP1, PRAMEF20, NSD1, HOXA10, PTPN1, OR11H4, KIF1A, TINCR, PCDHA9, BLTP3A, PRAMEF2, C1QL3, SHISA6, ONECUT1, GPX3, PRKN, SYNPO, OR5M10, ATP2A2, OR2G3, RIMS1, KCNK9, AADACL2, COL28A1, RIOK2, MROH2B, KRTAP4-9, PF4V1, CDC42SE2, GABRR2, CDH22, GPATCH3, GRM8, DDI1, CNTNAP5, OR7G1, COL4A2, GBX2, CLEC7A, MAPK4, OR5L1, TSPAN7, RYR2, NRXN1, CANX, RNF181, CCDC121, CHCHD2, AVPR1A, NELFA, MKRN3, EYS, ENAM, CP, SCHIP1, CYP4X1, SIRT2, IFNA7, SORCS3, FABP1, WNT8A, GHRH, HSFY2, PIK3R4, AMZ1, SCML4, OR4F6, ANOS1, CACNA1I, CSNK2A1, ARMC3, RNASE12, OR7G3, ARG1, VWDE, CTDP1, PAGE4, LILRA2, BPI, BCAS1, HNF1A, NLRP5, TGM3, RLN2, MMP11, PPBP, SLC19A3, CLIP4, PABPC1L2A, SELL, TTC6, SCGB1D4, WNT3A, OR5P2, PPHLN1, SUCNR1, CHRNB3, DDX3Y, PABPC1, SATL1, PLD6, ZNF827, DYNC1I2, CRYAA, AMHR2, RAD9B, FGF19, PRLR, PIWIL1, SAA4, RNASE9, LYPD2, EIF4E1B, BPY2B, ADAMTSL4, FOXF1, CREB3L2, HJV, SLC1A2, BATF2, PRAMEF1, CRYBB3, PVALB, FABP7, ASTN1, TMEM213, KHK, CASS4, ADIPOQ, NUP210, ADGRA1, ART1, KLK3, DYDC2, SH2D1A, SLC16A12, TAGAP, SPINK9, RPL37, PRG3, CAGE1, CEACAM1, PLA2G2D, DISP3, OCA2, TCF24, PRKG2, CDH17, DNAI4, IL2RA, CAPN11, MRPL19, PEX5L, TBC1D10A, PPP2R5E, KLF16, SNX31, TIGIT, ACSM1, CLEC4D, HSPB7, SLC25A25, PAMR1, SYCP2L, HTR4, OR1B1, KRT38, KHDRBS2, PM20D1, EXOC3L4, SLC25A18, KIAA0040, GIMAP1, ADAMTSL5, C8B, OR51G1, CA3, BRD3, LRIT3, HSPG2, GALNT8, OGDHL, CRELD1, CTXN1, ELAPOR1, BANK1, NR5A2, SLFN12L, RPS15A, HPSE2, OR4K14, ESR1, ANKRD63, ZIC3, SGMS2, OR2J3, OR7C1, CFAP43, KLHL6, PLCH1, VSTM2B, GABRA4, TAAR2, WNT4, FKBP1A, TNFSF10, ANTXRL, INSL4, MNDA, SLC5A8, WDR17, RNF17, TSPEAR, VNN1, CDK8, ATG12, SCARB1, SLC22A24, CDC14C, DDX53, TRIM67, KRTAP13-3, RBM44, UTY, IPO8, GDA, LIM2, ATP13A4, TLR2, GRP, BAIAP2L2, ARHGEF7, MBOAT4, OR52D1, DLK2, SIRPB2, CTNNA2, BCL2L1, PRR5, ENO4, COX7A1, C4BPA, MTMR1, DNAH8, MAP10, PLD1, ZC3H7B, TBC1D9, ASIC4, RANBP9, CADM3, GPR37L1, SLC24A2, NAA35, PRKACB, YME1L1, NLRC4, LCE6A, FUT5, FMN1, SETD3, UFL1, ANKS4B, ENPEP, SLC15A1, RPL21, ASXL3, RBP3, CRMP1, CXorf58, ARL4A, DMRT2, SCGB2A2, MPPED1, TLX3, ZNF275, HAVCR2, TNFRSF10D, KBTBD12, CNGA1, CCDC144A, EAF2, AGBL4, SKIC2, PGA3, TDRD6, SYK, OR56A5, MOBP, NCBP1, SASH3, TLL2, SFRP5, DNAH6, ACER2, SLMAP, TRIM9, USP11, PLAC8, RIBC1, SPATA16, NSFL1C, KSR1, DGAT2L6, TCHHL1, IGSF3, F5, SLC10A6, ETV5, SLC36A3, GCSAM, ATP10A, ART5, EPN3, PDZRN4, INSRR, LVRN, ERMN, YIF1A, TCF20, OR2T10, TFDP2, BCL2L13, FXYD6, LDHAL6B, OR4D10, KCTD1, TRIM27, DIP2A, PLPP5, ARL11, PKD2L2, OR56A1, RNF24, ANKRD30A, TDO2, TIAM1, CNPY1, SPATA13, GPR12, KRTAP9-3, FBLIM1, IRF6, OR13F1, IER3, COL9A2, AKAP4, RFPL4B, AOC2, AQP9, PXT1, GFM2, FBXL19, HIGD1A, EFHC2, MAGEA1, GIMAP4, SLFN14, HHLA2, KLC2, KRTAP19-6, SPTB, GPC3, UBE2E3, CDH20, GMIP, ANKRD34B, SSC4D, LCE1C, TBC1D22A, GPR83, SCG5, MRTFA, ZBTB8A, TIFAB, HPS5, SLC15A2, PLB1, RPF1, HCN1, SCGB1C1, MIEF2, KCNH7, OR14C36, PPP4R3C, NCCRP1, CAMK1G, AFM, TARS2, SASH1, TRIM15, DIRAS3, DEFB131A, SPEM1, LAMB4, CNIH3, SLC7A10, TIMD4, ZNF740, CCDC166, FSHR, TMEM132C, AFAP1, APOC2, ABCC9, CLVS1, SH2D2A, RBM46, SLAMF6, LYNX1, CHAT, ZDHHC11, CFC1, SLC9A2, LMTK1, OR6X1, IL36G, GLYATL3, GLRX, DMRTB1, MS4A8, OIT3, TYR, CETP, KCTD11, TXNDC8, BID, TMPRSS12, SLC13A1, ZNF106, JMY, TDRKH, CEACAM6, SERPINB2, IL34, CFHR5, MED26, AVL9, GALNTL6, KLHL29, SLC6A14, KRTAP16-1, NLGN3, P2RY13, GRM7, MMP27, TGFB2, IL22, SCD, SP2, PAGE2B, DDX4, CD180, TRIM47, IFNA16, OR8U3, CCDC70, FBLL1, CDHR5, TNP2, PCYT1B, TCP11L1, PHOX2A, GJB7, SH3GL2, AIPL1, TBR1, LOC100533997, FOXI3, NAPSA, SAG, NETO1, AP3B1, AIF1L, MAGEB18, CDK5, VWA5B1, BMP3, DIPK2B, AJUBA, RPH3A, CXCL13, RIC3, MYOG, TTL, IZUMO1, PRKRA, CD300LF, ETNPPL, BCL11B, ECT2L, MYMK, CRTAM, NKX3-2, GABRG3, BEST3, ADAMTS20, CD4, ZNF566, OR10G7, TBX22, KCNK10, PNOC, MAGEA2B, GRIK4, FOXP2, HSF5, IFT43, PGK2, S100A12, COX6C, OR2T5, SLC6A4, CD1C, SELENOK, TRIP12, SNX20, UNC5CL, DACT2, TRIM23, SLC35E1, SPACA7, HPCAL4, GUCA1C, EFCAB11, SSPN, CLIC4, IQUB, MACF1, H1-0, EPB41L4A, DRC11, ADAM29, CFAP74, ZCCHC10, CLCA2, OR2D2, NPS, SH2D1B, CERKL, HES2, PTCH2, ALDH3A1, SLC13A5, BRAP, XRCC4, NANOS3, HS6ST2, SLC41A2, CBFA2T3, LDB3, BLVRA, TPD52L3, KLHL25, SLC9C1, GCOM1, STATH, TMEM132E, ACTN1, LIX1, GPC5, SLC11A2, BTBD17, ANKRD22, SLC9A7, SLC10A7, OR4K13, ZBTB8B, TTLL6, SLC12A1, IL17A, UQCRC2, DEFB127, SLC6A1, CRISP2, NPPA, ATP13A5, PDGFB, KCNE5, ST8SIA4, MARK1, SEC14L3, CCR2, UNC80, CYFIP2, UBTD1, CXCL10, ADCYAP1, ABCG1, CELSR1, NHSL2, SEMA5B, EIF1AY, BFAR, AK7, SMNDC1, NOL4, VWA1, SLC39A14, OR1C1, ACP3, SORCS1, FLNA, EML6, NOTCH1, CTAG2, PLCZ1, CTAGE1, PLPPR5, MSRB1, ZNF396, STAU2, EPPIN-WFDC6, PML, MATR3, CEP85, MAST3, CCNL2, CNOT4, ARHGEF38, PMP2, SEC14L5, NCBP2, RAB19, GJB4, KCTD8, RASGRF2, LRP1B, ZFYVE26, CHN2, DNAAF6, QDPR, OR8H3, FAM234B, ZNF609, USP9Y, BLNK, DAZ1, BTN3A2, IPCEF1, KRTAP9-9, MAGEL2, GCG, ELAVL3, VIL1, SIDT1, COBL, RIPK3, CAMTA1, SLC16A2, WDR88, OR5H15, FRMPD2, ATMIN, OR10G9, GCN1, IL24, NMNAT3, SPINK5, ADAMTS13, KLHL1, OR5M8, EDAR, ALAS2, KRTAP15-1, SEMA4G, TET3, GMPPA, EDDM3A, DAOA, TIMP3, SFTA2, HCN4, KCNJ1, MEX3D, NUP210L, ZNF676, AGAP3, ALDH1A2, CNDP1, UBXN10, SGSM3, DNAI2, ZBBX, LINGO3, HIGD1B, MT3, BHLHE41, PKHD1L1, GDF10, SLC60A2, OLIG2, SLITRK5, DSG3, FRG2, ASGR2, MYO3B, PCDH20, SLA2, ACTN3, PCDHAC2, PCDH19, CYP8B1, GSTT4, SLC2A11, CSF2, KCNK5, ODF1, CLNK, APBB2, SLC38A1, NPSR1, UTS2, PTGER3, CLEC1A, MICU1, KRT6C, MAGEB3, KCNG3, SEL1L2, ZFAND3, TMEM14B, MYL4, GZMA, TGM4, LHCGR, ZC3H8, SPAM1, GLRA1, DNAJC5, TOX3, POTEA, FOXD3, ZFY, MS4A13, DMWD, STK38L, CCL23, ANKRD55, TFEC, RXRG, MAGEB5, L3MBTL4, TSSC4, MKRN2, COL19A1, ERCC2, ZNF648, RHOU, GBP6, MEST, GALP, DOP1B, OR2A14, PSENEN, GPRASP2, IL5RA, TMEM131L, RPS4Y2, PIWIL3, FLVCR2, TAS2R1, MPPED2, GALNT13, NLRP9, CSMD1, SGPP2, MNAT1, ELOVL3, GC, KRTAP4-3, DAB2IP, POF1B, LILRB2, ZNF804A, GAL3ST1, SYT2, AGAP2, CUBN, RDH11, DNAJB13, XPO5, GSTM1, ZBTB20, OR5AK2, SPRR1A, PI4K2A, TNFRSF11A, ZNF114, KASH5, F10, CLEC18C, BOLL, ANKRD30B, NPBWR2, GRIA2, CTNNA3, RHOH, BPIFC, IL18RAP, RBMXL3, OR5T2, CRYGB, STK32A, SNCA, DNAH12, MANEAL, GTSF1, OR51A4, CST8, CHL1, NEXN, TDRD10, SLC17A2, KLK14, HABP2, PRDX4, FUT9, PCDHB6, VAX1, GPX6, MUC22, GPR27, TRAF7, PALM3, FSCB, HACD2, ZNHIT1, LRRTM4, PROC, PHF23, CBLN1, CST7, FGA, CLEC4F, PLG, RASSF10, PSEN2, REEP2, ADAMTS12, ADCY5, TMEM82, OR4K15, TMPRSS11F, FGF6, CASR, PTP4A3, KRT27, RFX7, UGT2A2, LYZL4, AGRN, BST2, RAG2, OR8K1, MS4A6A, SDR9C7, COIL, CD70, RBMY1B, SEMA6A, GAL3ST3, UTP4, PRR14L, SLC26A7, PFDN6, CDY2A, FHAD1, NRSN2, APOBEC3H, MACC1, METTL6, KCNA5, SERPINA11, ADRA1A, SORBS1, NME9, EFR3A, TUSC3, CYP4F11, TSPAN2, OR3A1, KRT24, RIMS3, CT45A1, PIP5K1B, CXXC4, TMEM45B, CHCHD6, HYDIN, STK31, DTHD1, GSTA5, PPL, MIEF1, NOS2, SH3BGRL2, ROPN1, HECW1, SPOCK3, CARD18, A2ML1, KRT79, MCIDAS, KSR2, SLC11A1, PRKAG3, SIGLEC10, RHD, PCLO, OR4L1, BTBD18, H1-6, SLC10A5, SNX29, OXGR1, PPEF2, CLEC5A, MAP7D1, ZPLD1, PARP4, CCL22, PAX6, FEZF2, LIN28B, TP63, SPATC1, HBZ, MPEG1, FABP4, EVC2, PCDH15, SUSD4, RAD21L1, PRSS58, KRT2, KIF1B, ZFAND6, MTERF1, SMR3B, CEACAM21, ERBB4, CFAP57, NT5DC3, CCDC33, DEFB109B, CLDN17, CHRM1, AKR1D1, CHRM3, CYP2S1, EIF3E, UBN1, IFNLR1, ANKRD34C, SYDE1, MOGAT3, TMEM154, ABHD12B, NPFFR2, SLC16A4, INPP5D, ASZ1, HS2ST1, MANSC4, SCYL2, PAFAH1B1, KIF19, HSD17B1, RNF183, LAX1, TERB1, CHRM2, APOF, HAND1, ASB4, PTK7, FCRL3, RASL10A, ATAD1, ZNF428, SEC24A, BRDT, IFNA8, ABCD2, OR10AG1, SP140, TESPA1, CLEC2A, DMAC2L, WDR33, MORC4, GPR22, OR6C4, CLEC12A, SLAIN1, PECAM1, GJA5, PDE11A, IL33R, COL2A1, CACNG7, CATSPERB, HUNK, TRPM8, LRRD1, GAD2, APOA4, CLEC16A, SLC9C2, CAPN10, NRARP, LRIT2, AXDND1, RND2, CLSTN2, NT5C1B, TFPT, CCL25, ETV6, ACKR1, JUP, CERS3, SERPINA7, OR51V1, DAZ2, MBP, TERF2IP, AGXT2, ABAT, CRYBG2, CDHR4, PLA2G4C, DNM2, KLHL32, ALOX5, CWH43, GRAP, TAAR9, BLK, IFNB1, IQCJ, MAGEA8, CD8A, AFF4, NOS1, PPEF1, NUDT16L1, SNTN, KRTAP8-1, TRPV3, UPK3A, OR6N1, RBM11, SLAMF1, TMOD1, OR52L1, ST3GAL3, RASGRF1, MICAL2, SLC35F1, TMIGD1, TYW1, SLAMF7, MCTP2, PURG, APOB, PKIG, DLG2, OMG, PSPH, CTCFL, GPR34, COG6, UNC45B, ARMC7, IL3, GRAPL, CDC14B, GRID2IP, DSPP, GYS2, OPRPN, ORAI2, PADI4, GPR148, OR2L13, PRAMEF10, RGMA, ABCB5, ZNF460, S100A9, PTPN11, SLC29A4, SLC25A48, CABS1, TLR10, NBAS, PPME1, SFTPA2, SGCZ, HTR3D, AMZ2, RAMP2, SCN2B, ST8SIA6, KRTAP9-4, LRRFIP2, PRR32, CHRNB2, DNTT, DNAH10, DEFB108B, RIT1, COG5, FBXO39, KLB, SLC6A3, LYZL1, CST9L, UBE2Q2, SCRT1, KLK11, ACKR3, E2F3, GABRQ, ADAMDEC1, CSNK1A1L, DIO3, WDFY4, PAGE3, CMIP, ARPP21, GLYAT, APOBEC2, MTA3, EPB42, UGGT1, HOXA6, CPEB4, PRB2, RASSF4, PSME4, PTF1A, MEIS1, NPNT, CELSR2, OR6B1, FGF20, IL32, CABP7, DGKB, PCNX2, RGS2, NEUROD6, OR5B12, LYPD3, TACC1, RO60, TEKT5, AWAT1, REPS2, ZNF148, FBN3, OR5T1, OR6K2, OR52N2, OR5P3, MYO1B, SIGLEC8, KCNK1, ACSF3, NDUFA1, TRIM37, GP5, MUC2, SLC66A2, CLCC1, SULF2, AK9, BCR, SLC44A4, PIK3C2G, CACNA1S, CUL3, TMEM26, CD8B, ADCY8, SCGB3A2, SH3BP5, IGFL4, C1QC, EDN2, HAPLN2, CRYGC, TRMT61A, ADGRL3, MED12L, TAS2R4, PRB1, BTNL8, EPS8L3, VSX1, OR6P1, RPS18, RPS4Y1, KCNC2, SNAP91, CYP4F12, CRYBA2, LHX3, OTUD6A, PPP1R2C, OTC, TRIM60, HHATL, LEMD1, SERPINB11, SNPH, SFMBT2, LILRA6, KLRD1, VWF, NEK6, KIF6, TIE1, PBX1, VWA2, VENTX, GSTO2, MSMP, WDR49, ANK3, CCND2, LIMK2, SOCS1, TTR, GRB7, NME5, F9, TKTL2, CSTF3, KRT8, COX15, OR2T8, DEFB110, ARHGAP39, NOTCH2, MED19, FLT1, PRDM13, RESP18, CXCL17, HS3ST2, RASGRP3, GAGE1, LRRIQ4, MARVELD3, TP53BP1, ZNF623, OCIAD1, TEKT1, CDR2L, RASEF, OR5H14, PPP3R1, ZNF544, MYO3A, LMF1, PCDH11Y, ARSG, HHLA1, KCNQ1, TRAT1, FKBP7, LHFPL3, CACNB2, OR6M1, OR52N1, KRTAP7-1, ADAMTSL2, THRAP3, LMAN2L, GRK7, DIRAS2, FFAR3, OR4D6, OR2T1, NID1, CFAP47, RGS21, PPP1R1C, KRTAP22-2, OR7A5, CACNA1E, KCNJ5, TMEM207, BMP8B, CCDC160, LIPK, FBXO11, DLX1, ELAVL4, TAS2R7, CRISP3, FBXL22, PRAMEF19, SLC35F4, PROX2, PMEPA1, PLSCR2, LIPF, SYT9, GABRA2, SCN1A, LDB2, SFTPB, TAAR1, PSG1, XRCC5, CAPZA3, AKNA, GRAMD2A, SPRR2B, B3GALT1, ISX, PNCK, GRIA4, RGS14, ADH6, DEFB118, TUBAL3, PNLIPRP3, GDAP1L1, CNTN1, ZFR2, IL10, C1QTNF9, LRRC37B, CRTAC1, INSL5, CRB2, FCRL5, SMG6, CFAP100, MRPL30, PPP1R9A, DCAF12L1, MT1H, SCN11A, CTSZ, TBX5, CYP2C9, CHST13, GYPA, MAP3K19, LCN2, TPTE, KDM5D, TAS2R41, KIAA1210, PKHD1, KRT82, METTL27, MAGED1, SNCAIP, RDH12, FSIP2, SLC25A31, BTNL9, HCRTR2, KRTAP10-12, GCKR, BEND2, NDRG4, BCL2L11, KRTAP17-1, DMTN, EGR2, CYSLTR2, SEC16A, USP17L2, NPVF, TFAP2A, NSG1, SMTNL2, GPR132, LCN8, KCNK18, RNF222, NEUROG2, FABP12, AMELY, SOX15, ADORA3, CYP46A1, SLC2A2
Column: mmc2.xlsx-Up_DMD-CD56pos_vs_HC-CD56pos-GeneName

Genes (1298): ST6GALNAC5, HDAC1, FAM110A, PTGER4, AR, SPRY2, PIK3R1, LARP1, KCND2, DMKN, NOX5, STAMBP, SLC7A8, ABHD5, GAB1, LYL1, USH1C, MICALL2, PTPN4, WDR5B, KLF15, BIRC2, OXCT2, EIF2B5, ZFPM2, TMEM201, SLCO2B1, EIF3H, PCMTD2, INPP5A, RASD2, UBA6, ARHGAP26, TFEB, RHCG, RASAL2, STC1, SLC14A1, PLIN2, ERC2, STAG2, NOVA2, CDK1, LRRN3, KRTAP5-6, CTSO, KCNA10, LRRC24, PPIL1, GPC4, SRI, SNAI2, TFR2, ANKRD28, ROBO3, RALGAPA1, ZNF532, ACADS, HHIPL2, LHFPL2, ADAP1, RAPGEF4, PLXNC1, EDA2R, PCNT, PARK7, PDCD1, PTGES, ABCB10, PLAGL1, HECA, PTCHD1, CEP164, BATF, PLXNA2, PAQR5, CACNG5, ZYG11B, RFX8, HMCN1, EPHA4, ZNF536, NPEPL1, HOXB7, SSTR3, FSTL1, GFRA1, NRP2, POU6F2, ZDHHC1, GPAM, C1orf21, DRD5, EYA2, CALCA, RAB31, BMAL1, DAPK1, RASSF8, CHKA, MYLK4, NUDT3, RALB, ID4, APPL1, STT3B, PGM3, TARBP1, EMB, STK33, SUB1, LIAS, DTNBP1, EFNA5, PRP4K, ST3GAL4, NEDD4, BDKRB1, CDH11, SS18, TTLL11, WDR62, INHBB, MEX3B, PAK1, LBR, GEM, MID1, GREM2, SH3BP2, INSC, YEATS4, EML4, DLEC1, GYPC, DCHS1, CYP27A1, SHANK2, SFRP1, ZNF621, PXMP2, TSN, ACSF2, ZDHHC18, GRIK5, GPBAR1, POLD3, GCGR, C2CD2, CCBE1, TASL, CHD9, NOTUM, RALGAPA2, MYO19, SCUBE2, GLRX3, ARID3A, BTC, APPL2, ANKRD13A, GLIS1, MICAL3, EIF2AK4, CDH26, TRRAP, GRAMD1A, EIF2AK1, TMEM163, EBF3, MARCO, PIK3R5, KCNJ16, PPARGC1A, MAMLD1, EOMES, CNOT10, RND3, FERMT3, E2F7, SPANXN4, AKAP8, ZNF618, ZDHHC22, HTT, DENND5A, ADRA2A, PRDM5, PCSK6, UBE2G2, FTH1, MYO10, NRN1, SPSB1, PRKX, ETFA, SMAD7, HGSNAT, MEF2B, PGAP2, CDK6, BRD9, CCK, SLC25A36, LASP1, TCERG1, MPHOSPH10, ALK, GAK, RIN3, ZC3H12C, IL1R1, STAT2, FGR, TIPARP, LAPTM5, GTF2I, CEP78, ABTB3, EVI2A, MAPK13, CNNM1, LSAMP, HDHD3, RFX2, BBS7, APBA3, SERPINB8, KCNC4, PRKD1, GOLGA3, TSHZ3, GABPB2, ARHGEF3, LGALS2, DRC4, ENDOD1, FADS2, CCL17, CEP63, KCNS2, ITPR1, VEGFC, SHISA3, PSMA7, GARIN1A, KLHL4, P2RX5, RIC8B, KDM3A, OPRD1, RTN1, PCDHGA12, BLCAP, KTN1, KAT6B, TNPO2, WWOX, MMP14, ACVR2B, NTRK1, UNC93B1, CA12, CMKLR1, C9orf72, LPAR4, RNASEH2B, LRIG1, SYN3, NTN4, DUSP16, IRX5, NFIA, PPP4R1, MAT1A, PHACTR3, PPA2, RBM17, RNF186, SERPINE2, DOCK8, PPARG, SNX7, BMF, RBMS1, PTCH1, METTL2B, NDRG1, SMOC1, NAE1, NRG1, KIF11, CEP250, DAPK3, PRDX2, MYH7B, DUSP14, RHOBTB1, FOXN3, NRP1, DGKI, ZNF185, GRB10, MTUS1, CHST2, B3GAT2, MACROD2, PLEKHD1, PSKH1, CBLN2, RASL10B, KITLG, GRIA3, S100A16, GPRIN2, RIN2, CIB4, N4BP1, MCM4, TANC2, CYB5R5, COTL1, FBXO17, PLEKHG4B, ZBTB38, GOLM1, WNT7B, CRIP3, CTCF, SHH, PDE4B, IRS2, TMEFF2, PPFIA3, SLC25A33, CEP112, RIPK4, DOCK7, CHRNA9, STAG1, ADAT2, CALB2, CPSF3, MYO1C, TUBA8, HEXB, DEPDC1B, SRSF3, RALA, SPAG9, MYOZ3, TRPS1, FYN, MAP3K14, PFKP, DNMBP, PTER, GSDMA, OR13J1, CASP8, NXT1, NINL, FHDC1, VTI1B, TFRC, UBASH3B, ZSWIM2, BZW2, RACGAP1, PXDN, MTRF1, SPRED2, CPN1, SLC44A1, SLC24A5, RYR3, DENND2A, IGSF9, ABCC8, MMP16, MAP3K2, PAG1, OAF, KRT7, CUX1, DCBLD1, RGS20, KDM2B, GTF3A, GABRG1, ANKRD29, TAF1B, PPP3CA, B3GALNT2, NCF2, RGL3, TEKT4, LRRC30, TM4SF19, FAM43A, TMEM108, E2F1, ATG5, EFHC1, LIN52, SETBP1, WSB1, NXPH1, GTPBP3, DCPS, GDI1, HMGCR, GJA1, AHRR, TCEA3, CRCT1, C10orf95, CMKLR2, POPDC2, PRPF3, JDP2, ASAP1, ELAVL2, BEND5, HABP4, FGF9, DUSP5, NPRL3, SLC6A2, MBNL2, PTGFR, FAM25A, PNRC2, FAT1, MLLT1, PDZD7, IGLL5, RBBP7, PTPN9, PDP1, FRRS1, RRM2, EPB41L2, RASA2, FUT8, LEMD2, CAPRIN1, TGIF2, SERTAD2, ATG16L2, KCTD2, COL27A1, MOXD1, DDX55, RPS6KA6, KRAS, TMEM171, ATP1B4, UGGT2, FBXO46, MRPS27, ALG14, LITAF, KIT, DOCK2, UTP14A, RAB11FIP4, ENOX1, ZFAND1, GLI3, INO80C, SOCS7, HRH2, TAPBPL, ELAC2, ZNF852, POU1F1, EGLN1, FGF8, RPL38, MGST1, WDR82, OR1F1, STX11, NR3C1, STAC, C4orf33, ANKRD18A, KRTAP5-5, RBMS3, DIAPH3, OTUD7A, LEF1, NKPD1, C3orf70, TCF7L2, JOSD2, EMID1, CD28, CHRDL2, CLIP2, ZGLP1, RAB42, ACO1, ARHGAP17, NDUFB6, NCF4, IQGAP2, BBS5, COX4I2, MNS1, NPEPPS, IHO1, RALY, MAP3K8, HMGB1, COL12A1, RAB7B, ZMIZ1, GRK1, PLEC, PTK2, DLGAP2, RSPH3, TRPM4, PSMA3, PRPF40B, FGFR3, APOL3, ALPL, MRPS22, FZD7, FAM110B, KRTAP12-2, MYH13, PDZD8, SNTG1, ETS1, STK24, EIF5, OTOF, TTC21B, FAM156A, GARIN3, SH3BP4, IL1RAPL2, THEM5, VPS8, SEC61B, CCDC40, AGTR1, CXCL1, MARCKS, MDM4, SYT13, NLGN1, XDH, TXLNB, SLC1A3, CAPN9, RAP2A, ZNF232, SCMH1, DCDC2B, CNOT7, SNAI1, POLD2, SLC35D3, PALMD, SEPHS1, ADAMTS14, SLC13A2, NPL, DHX15, SLC4A4, CIDEB, GPD2, SOCS2, ABCC5, CHD6, BAHCC1, PEX2, ARHGEF10L, LATS1, USH1G, MAPKBP1, SFI1, USP7, FLRT2, SCML1, CHST10, TNKS2, C1QTNF6, TOP1, TRIM36, MANSC1, NME1, PRPSAP2, FABP5, KRTCAP3, GAS1, ZNF362, LPAR1, FAM174B, MUC5B, STAB2, NLRP1, TBC1D12, LMO2, DSEL, DNAI1, NPTX2, PLEKHA2, RTTN, STX17, ANKRD53, L3MBTL1, PRKAR2B, CLSTN3, PRF1, IMPA2, GIGYF2, SYNDIG1L, HIRIP3, MACROD1, NXPH4, PKDCC, LTBP3, RRBP1, PPP1CB, SYTL3, RNF11, CDCA7, DOK7, PPP1R1B, DDR2, RC3H1, TCF12, VSTM1, AMH, FLYWCH1, PAPPA, EEA1, TRPV2, HEG1, RALGPS1, PCBP4, AP4B1, MCC, REN, EFS, C7orf33, ROBO1, TRAK2, GPR157, HNRNPD, NR2F1, GARIN2, PAX5, CYP11B2, SIPA1L1, HS3ST3A1, SRXN1, CEP89, PARD3, HAO1, EPO, B3GNT7, SMAD6, GPR61, ARHGEF1, TRAPPC3, RBP4, ELN, PRRG4, MECR, SYNDIG1, NTM, C19orf53, ACOX3, DIO2, C1QTNF8, FAM117A, IFNAR1, GALNT1, TULP1, LIMD1, GARIN6, BMP10, EXOSC10, P4HA3, IFITM10, NHLH1, BNC2, ZNF341, NTRK3, SACK1D, ADAMTSL1, MYO1D, CHSY3, SDCCAG8, NCKAP5, SGCE, TMTC1, FYRD1, PITPNC1, RBBP4, TSEN15, LAT2, FOXN2, TMEM233, ZMAT5, GNE, RASSF9, KAZN, RFTN2, PITPNM3, NPHP4, RHEBL1, ADAMTS17, MMP1, CPA3, ZNF592, FBLN1, CHID1, MEGF10, EEF2, FAM76B, KLF13, LRRK1, RETN, WIPF3, DNAJC12, HCFC1R1, CISD3, ADCYAP1R1, TAB3, FBLN7, MKX, C3orf18, PTAFR, FAM124A, MYEOV, KANK4, PDZRN3, TAF4, ERMAP, CDH4, SECTM1, PACRG, SLCO4A1, NCOA3, APBA1, POFUT2, ITPRIPL2, TRAF3, PTPRG, SRGAP3, NPR1, MTUS2, NKAIN1, PPP2R3A, BDH2, ZSCAN20, GAMT, GPR35, IL13RA1, NRG4, CYP27C1, EVL, PDE3A, OTOS, RGL1, SLCO3A1, MRPS24, BARHL1, ASCC1, RASA3, RNF144A, CFDP1, SLC37A1, LIMA1, OSBPL3, DEFB1, POLN, TCF21, ANXA11, DYNLT3, ADCY9, DLX4, SATB2, CEP128, TCF23, PBOV1, SACM1L, TOMM5, KIAA0586, RASAL1, PHF21B, FAM3D, LRRC37A3, TEAD1, ZDHHC14, SCARA3, TTC21A, DBX1, KCNH1, FAM184A, CLTA, TMEM114, PHACTR4, TWIST1, BHLHA9, FBLN2, BCAN, ROBO2, CLEC14A, ESRP2, RBM47, IL17RD, ALX4, MEOX1, ANKFN1, RNF213, XG, PTGIS, C1R, SPATA9, INCENP, RPH3AL, P2RY6, FAH, RARB, CPNE5, RHBDF2, CDKN3, A2M, ANXA1, EP300, MED13L, DTNB, ADRA2C, LUC7L, STK35, KIF5C, CBFB, DLX3, PIWIL4, RORA, DMRT3, JAKMIP3, MTMR6, MAP3K7, CERS2, MN1, NOSIP, GZMM, NEDD9, GLG1, EPC2, SH3D19, CDC45, BIRC6, HTR2A, KRTAP5-8, IRGM, THPO, AP2A2, CYP26B1, GRB14, NPFFR1, RUMY1, WSCD1, WDR25, OTX1, DCBLD2, BAZ2B, RUNX2, SRGAP1, PREX1, IGF1R, BCL3, TRIP13, ANGEL2, SFMBT1, LRRC28, BCL6, MATN1, SMAD3, GPM6A, POMZP3, PPP2R2B, ASAH2, UNC13D, KIAA1671, PPP3CC, SLC38A6, CEP72, GJD4, KLHL8, LMTK2, C4orf17, SH3GL3, OR6A2, CIC, CSTF2T, XYLT1, ATP8B1, RBCK1, GRIN3A, STIM1, ZFP36L1, KHDRBS1, CADM2, VGLL4, ZC3H18, ATG10, BCL9, RNF152, TXLNG, SLC35F3, FAM107A, EIF2D, ARHGAP6, LOXL4, GUCA1A, PIK3AP1, STK11, MAP1B, ATXN10, TSPAN32, U2SURP, EMILIN3, GRAMD4, CXCR1, VTI1A, DDX10, PMAIP1, SIAH3, SMS, CLRN3, PPM1L, MAP4K4, MTF2, CPEB3, PAPOLA, NXN, ASNSD1, SURF6, TIPE3, RNF150, COL6A1, SPON1, CTTN, RAD51AP2, IL4R, R3HDM2, WDFY2, TCF7L1, P2RY2, NAB1, NUBP1, LMO1, LRRC43, SMARCA2, JMJD1C, RNF168, MELK, STS, RNASE7, RFC4, SEMA3G, KLF4, SMARCC1, NOD2, CREB3L3, LRP8, ZP3, USP25, TBCE, RAD18, SPINK4, HPX, SNX9, CLIC6, EGFR, DUOX1, GBA3, CYP2F1, STOM, SYT6, NIPAL2, CAMK4, SAMM50, IPO11, SLC7A13, DYRK3, AGK, SYPL1, FAM32A, ARHGEF11, TMEM200C, CYB561D2, TNS4, CACNA1A, SKAP1, SHC4, KHDC1, HERC4, CACNA1G, FNDC3A, ONECUT3, SPAG17, SLTM, C1S, GALK2, FOXP1, RPA1, ATP7B, GRTP1, ARHGAP21, RRAGD, NAGLU, ST3GAL1, ST8SIA5, ACSS3, AZIN1, SCRIB, DCAF12, ZSCAN4, TMEM164, DIAPH2, KCTD15, IL18BP, RPE, ACTR1B, FGF13, HDHD2, CDC7, LINGO1, SLC25A28, TNFRSF9, DPYSL2, GHR, BUB3, IRX6, ARL15, HNRNPM, NKX2-2, RMND1, RGS10, FANCC, PPAT, EVX2, NT5C1A, AKIRIN2, RAMP3, CLMP, CBLB, GRK4, SMAD4, NEK10, GFPT2, RXRA, ZFHX3, HOXC12, SIN3A, UNKL, DNASE1, PPIF, AKR1B1, ARRDC2, TMPRSS11D, FGD3, CWC15, RCHY1, INHBA, CADPS, HDAC9, DUSP6, NALF1, SLC39A10, BRME1, SLCO2A1, VPS28, FGFR2, COL8A1, MFHAS1, KDM4C, GEMIN8, PRSS38, CLRN2, RHOBTB3, PLCB2, DUS1L, BEST1, CDK14, SCN3A, MBNL1, LRRC4, PIAS1, NCEH1, WDR27, TUBGCP3, EXT1, TBC1D30, ACVRL1, MARK3, SPNS2, CYTL1, TBX3, TGM6, SHISA2, DLG3, NUDT13, TSPYL4, EPHA1, FMN2, ZCCHC12, DLEU7, KIF25, TET1, ILF3, GNL1, IFT57, TFIP11, POLE2, BMX, MMD, KCNIP1, UPK2, PANK2, LGALS3, MORF4L1, MYO1H, MANBA, SMYD3, PPP2R2D, YTHDC1, SFT2D2, GRM1, NFIX, UGT2B7, SPATA4, TNFRSF11B, MTBP, TPCN2, KY, MEX3C, PRIM2, SNX25, RBM26, TRAF2, TSHZ1, IER5L, PDS5B, PLS3, EPC1, GOLIM4, KRR1, ZNF706, ALMS1, CAPN2, NFKBIZ, ACSBG1, DAPK2, SERPINB5, FER1L5, RBPJ, YWHAZ, RPA3, ATP1B3, HDAC7, CCNJL, ITGA8, CEP135, PER3, CDK19, ZNRF4, MRPL4, SPIRE2, CHST14, ELAVL1, LSM3, ARHGAP22, BMP2, SHQ1, CCDC59, CR1L, NCALD, ZNF76, TRAF1, CSAD, TTC7A, CDH23, PTTG1IP, NAMPT, FUS, TLN2, DNMT1, ITPRIPL1, ALX1, CALM3, TFAP2B, LOXL1, VEPH1, NR2E3, TNRC6A, ATP2C1, TG, DENND3, KLHL23, FAM53A, OPHN1, KDM5C, GRHL2, MTA1, ATXN7L1, SLIT2, PSMC3IP, MGP, PSD, SLC25A37, SCAMP4, PAPSS1, DNASE1L2, EN1, SLC48A1, IQGAP3, FBXW10B, SYTL5, MET, CDHR1, ZNF654, RGS12, HOXC6, NTF3, COL5A3, TMCC3, NDUFB4, CD244, ADCY3, LONRF1, RAB33A, ZC3H7A, SLC9A8, CHODL, MRAP2, KLF17, ZC3H4, LHX4, SSBP4, CCDC83, PHGDH, MYO5A, RAPGEF2, SBF2, SNX18, ACAP3, CYP1A1, MCM3, ABCC4, ADRB1, CLYBL, S100A10, CX3CR1, PRDM16, TOB1, NWD1, SPACA1, USP12, UBR1, SIX1, GPT, ZNF750, CHSY1, TMEM86A, ASXL1, CALN1, ESRRB, KCTD3, MTPAP, ANXA5, FAM20C, HEMK1, ATP6V1E2, TBL1X, SNX30, CYP3A7, MAU2, MYOM2, RAD54L2, TRIT1, TTLL5, UCHL3, POU2F2, MAGI2, TECRL
Column: mmc3.xlsx-ATAC_VS_microarray_down_express-SYMBOL

Paper: PMC11625291 (part 4 of 5)
